Paper: PMC4416191 (part 3 of 15)
Gene lists read by software from the paper's tables and supplementary files (Rummagene). Names were converted to human gene symbols, whatever the organism studied; row order is not kept.

Column: 1471-2164-16-S4-S1-S4.xlsx-summary-ceRNA
Caption: that regulation strength is intensified in ceRNA pairs with a large size of miRP (Q**4**)  Additional file 4Table S1. List of optimal ceRNA pairs and summary of optimal ceRNAs  Click here for file
Genes (2399): AARS1, AASDHPPT, ABAT, ABCA1, ABCA3, ABCA8, ABCD3, ABCE1, ABCF1, ABCG2, ABHD10, ABHD11, ABHD3, ABHD4, ABI1, ABITRAM, ABL1, ABLIM1, ACAA1, ACAA2, ACACA, ACAD8, ACADM, ACAT1, ACAT2, ACBD3, ACKR3, ACLY, ACO1, ACP1, ACP2, ACSBG1, ACSL1, ACSL3, ACTMAP, ACTN1, ACTN4, ACTR1A, ACTR1B, ACTR2, ACTR6, ACVR1, ACYP2, ADA2, ADAM9, ADD1, ADD3, ADGRA3, ADGRB3, ADGRG1, ADGRL3, ADGRL4, ADH5, ADI1, ADIPOR2, ADM, ADNP, ADNP2, ADPGK, ADSS2, AEBP1, AFTPH, AGK, AGL, AGO1, AGPAT1, AGPAT5, AHCY, AHCYL1, AHR, AK1, AK2, AKAP11, AKAP12, AKT1, AKTIP, ALCAM, ALDH3A2, ALDH7A1, ALG6, ALG9, ALKBH1, AMD1, AMFR, AMOTL2, AMPD2, ANK2, ANKMY2, ANKRA2, ANKRD10, ANKRD11, ANKRD17, ANKRD27, ANKRD46, ANKRD49, ANKRD6, ANOS1, ANP32E, ANXA4, ANXA6, ANXA7, AOPEP, AP1G1, AP1S2, AP2A2, AP2B1, AP2M1, AP3D1, AP3M2, AP3S2, APBA2, APH1A, APLP2, APMAP, APOLD1, APP, APPBP2, APPL1, APPL2, APTX, AQP1, AQP4, ARCN1, AREL1, ARF1, ARF3, ARF6, ARFGAP3, ARFIP2, ARHGAP12, ARHGAP17, ARHGAP29, ARHGAP5, ARHGDIB, ARHGEF18, ARHGEF2, ARHGEF3, ARHGEF6, ARHGEF7, ARID1A, ARID5B, ARL1, ARL2, ARL4A, ARL4C, ARL5A, ARMC1, ARMCX3, ARNT2, ARPC1A, ARPC1B, ARPC3, ARPC4, ARPC5L, ASAH1, ASCC1, ASCC3, ASH2L, ASRGL1, ASTN1, ASXL2, ATF1, ATF3, ATF7IP, ATG12, ATG5, ATP10D, ATP1A2, ATP1B2, ATP2A2, ATP2B1, ATP2B4, ATP2C1, ATP5MJ, ATP6V0E1, ATP6V0E2, ATP6V1A, ATP6V1B2, ATP6V1D, ATP6V1E1, ATP6V1G2, ATP9A, ATRX, ATXN1, ATXN10, ATXN2, AUH, AUTS2, AZIN1, B3GAT1, B4GALT3, B4GALT5, BABAM2, BACE1, BAG1, BAG5, BAMBI, BASP1, BAZ1B, BAZ2B, BBS1, BBS10, BBS4, BCAN, BCAS2, BCHE, BCKDK, BCL10, BCL2L13, BCL6, BCL7B, BCLAF1, BDH2, BECN1, BET1, BEX4, BFAR, BID, BIN1, BIRC2, BLCAP, BLMH, BMAL1, BMERB1, BMI1, BMPR1A, BNIP3, BPGM, BPTF, BRD2, BRD3, BRD4, BSCL2, BSDC1, BSG, BTAF1, BTBD1, BTBD3, BTG3, BUB3, BUD23, BZW1, C11orf58, C11orf68, C1D, C1S, C1orf174, C1orf216, C2CD5, C2orf42, C3AR1, C5orf15, C5orf22, C6orf120, C6orf62, C8orf33, C9orf78, CA12, CA2, CAAP1, CAB39, CACYBP, CADM1, CALCOCO2, CALD1, CALM1, CALM3, CALR, CALU, CAMLG, CAMSAP2, CAND1, CANT1, CANX, CAP2, CAPRIN1, CAPRIN2, CAPZA1, CAPZA2, CAPZB, CARHSP1, CASC3, CASD1, CASK, CASP3, CAST, CAT, CAV1, CAVIN1, CBFB, CBR4, CBS, CBX1, CBX3, CBX5, CBX6, CBY1, CCDC28A, CCDC47, CCDC59, CCDC86, CCDC92, CCL2, CCN1, CCN2, CCNB1, CCNC, CCND2, CCND3, CCNG1, CCNL1, CCT6A, CD151, CD163, CD164, CD2BP2, CD302, CD44, CD46, CD47, CD53, CD58, CD59, CD83, CD93, CDC23, CDC25B, CDC34, CDC42, CDC42BPA, CDC50A, CDH10, CDH11, CDH2, CDIPT, CDK2AP2, CDKN1A, CDKN1B, CDKN2AIP, CDS2, CDV3, CDYL, CEBPG, CELSR2, CENPF, CENPU, CEP170, CEP350, CEP57, CEP68, CEPT1, CERK, CERT1, CES2, CHCHD3, CHCHD7, CHD1, CHD9, CHFR, CHL1, CHMP1B, CHMP2B, CHMP5, CHMP7, CHN1, CHORDC1, CHST10, CHST12, CHST2, CHSY1, CIAO1, CIAPIN1, CIRBP, CISD1, CKAP2, CKAP4, CKLF, CKS1B, CLASP1, CLASP2, CLCN3, CLDND1, CLEC2B, CLIC4, CLINT1, CLIP2, CLIP3, CLK2, CLK4, CLN5, CLP1, CLSTN1, CMTM6, CNDP2, CNIH1, CNOT2, CNOT7, CNOT8, CNP, CNTNAP1, COASY, COBL, COG2, COG5, COIL, COL1A2, COL3A1, COL4A1, COL4A2, COL4A5, COL5A2, COL6A3, COLEC12, COLGALT2, COMMD10, COMMD3, COMMD8, COMMD9, COMT, COPA, COPS2, COPS4, COPS6, COPS7A, COPS8, COPZ1, COQ10B, COQ2, COQ9, CORO1C, CORO2B, COTL1, COX11, COX7A2L, CP, CPD, CPNE1, CPNE3, CPSF4, CPSF6, CRBN, CREB3L2, CREBL2, CREG1, CRIM1, CRK, CRLF3, CRMP1, CRNKL1, CROT, CRTC3, CRY1, CRYZ, CRYZL1, CS, CSDE1, CSE1L, CSF1R, CSK, CSNK1A1, CSNK1D, CSNK1E, CSNK1G2, CSNK2A1, CSNK2A2, CSRP1, CSTF3, CSTPP1, CTBP2, CTCF, CTDSP1, CTDSP2, CTNNA1, CTNNA2, CTNNBIP1, CTNND1, CTNND2, CTR9, CTSA, CTSF, CTSK, CTSO, CTSS, CUL1, CUL2, CUL3, CUL4A, CUL5, CX3CR1, CXADR, CXCL10, CXCL14, CXCR4, CYB5A, CYB5B, CYB5R1, CYB5R4, CYBC1, CYBRD1, CYFIP1, CYFIP2, CYP51A1, CYREN, CYRIB, CZIB, DAAM1, DAAM2, DAB2, DAG1, DAP, DAP3, DARS1, DAZAP1, DAZAP2, DBF4, DBN1, DBNDD2, DCK, DCLK1, DCN, DCP1A, DCP2, DCPH1, DCTD, DCTN4, DCTN6, DCUN1D1, DDB1, DDHD2, DDIT4, DDOST, DDX17, DDX18, DDX19A, DDX21, DDX23, DDX3X, DDX42, DDX46, DDX47, DEGS1, DEK, DELE1, DENND2B, DENND4B, DENR, DEPP1, DERA, DERL1, DERL2, DEXI, DFFA, DHCR24, DHFR, DHRS3, DHX15, DHX40, DIABLO, DIMT1, DKC1, DKK3, DLAT, DLD, DLG5, DLST, DMTF1, DMXL1, DMXL2, DNAAF5, DNAJA2, DNAJA3, DNAJB1, DNAJB14, DNAJB6, DNAJB9, DNAJC15, DNM1L, DNPEP, DOCK4, DOK5, DPF2, DPM2, DPP3, DPP6, DPP8, DPY19L1, DPY19L4, DPYD, DPYSL3, DR1, DSE, DTNA, DTX4, DUSP1, DUSP14, DUSP22, DUSP6, DUT, DVL3, DYNC1LI1, DYNLT3, E2F3, E2F6, EBAG9, ECHDC1, ECHDC2, ECM2, EDNRB, EEIG1, EFCAB14, EFEMP1, EFHC1, EFHD1, EFHD2, EFNA1, EFNB2, EFS, EGFR, EGR1, EHBP1, EHD4, EI24, EID1, EIF1AX, EIF2AK1, EIF2AK3, EIF2S1, EIF2S2, EIF3A, EIF3B, EIF3J, EIF4B, EIF4E, EIF4EBP2, EIF4G3, EIF4H, EIF5, EIF5B, EIPR1, ELAVL1, ELF1, ELMO1, ELMO2, ELOA, ELOB, ELOC, ELOVL1, EMC1, EMC8, EMP1, ENAH, ENC1, ENDOD1, ENO2, ENPP2, ENTPD6, ENTR1, ENY2, EP300, EPAS1, EPB41L2, EPCIP, EPHA4, EPM2AIP1, EPS15, EPS8, ERBIN, ERCC8, ERGIC2, ERLIN2, ERP29, ESF1, ETF1, ETFRF1, ETV5, EVI2A, EVI2B, EXOC1, EXT2, EXTL2, EZH2, F13A1, F2R, F3, F8, F8A1, FADD, FADS1, FADS2, FAM107A, FAM111A, FAM120A, FAM131A, FAM222B, FAM32A, FAM53C, FAM89B, FAM8A1, FARP1, FBXL12, FBXL5, FBXL7, FBXO21, FBXO28, FBXO3, FBXO34, FBXO9, FBXW11, FBXW2, FCGR2A, FCGRT, FCHSD2, FDFT1, FDX1, FEM1C, FEN1, FEZ2, FHL1, FILIP1L, FIP1L1, FJX1, FKBP1A, FLNC, FLOT1, FMR1, FN1, FN3KRP, FNBP1, FNBP1L, FNBP4, FNDC3A, FNDC3B, FNDC4, FOS, FOXG1, FOXO1, FRYL, FSCN1, FSTL1, FTO, FUBP3, FUCA1, FUS, FUT8, FXR1, FZD3, FZD7, G3BP1, G3BP2, GAB2, GABBR1, GADD45A, GAL3ST4, GALNS, GALNT1, GALNT7, GANAB, GAP43, GAPVD1, GARRE1, GATAD1, GATAD2A, GATD3, GATM, GBE1, GBP1, GBP2, GCA, GCC2, GCLC, GCLM, GCSH, GDI1, GDI2, GEM, GET1, GFAP, GFPT2, GGA1, GGNBP2, GGPS1, GHITM, GID8, GIMAP4, GINS1, GIPC1, GLB1, GLDC, GLG1, GLIPR1, GLRX, GLRX5, GLUD1, GMFB, GMNN, GNA12, GNAI2, GNAI3, GNB1, GNG12, GNG4, GNPDA1, GNS, GOLGA4, GOLGA5, GOLGA8A, GOLGB1, GOLM1, GOLPH3, GOLPH3L, GOLT1B, GORASP1, GORASP2, GOSR1, GOT1, GOT2, GPATCH8, GPBP1L1, GPD1L, GPI, GPKOW, GPNMB, GPR137B, GPR19, GPR37, GPRASP1, GPRC5B, GPSM2, GPX3, GPX7, GRAMD2B, GRB10, GRB2, GRIA2, GRPEL1, GRSF1, GSDME, GSK3B, GSPT1, GSPT2, GSTA4, GSTM3, GTF2A2, GTF2B, GTF2E1, GTF2E2, GTF2H1, GTF2H5, GTF2I, GTF3C1, GTF3C2, GYG1, GYS1, H1-0, H2AZ2, H2BC21, HABP4, HACD2, HACD3, HADH, HADHA, HARS1, HARS2, HCCS, HCLS1, HDAC1, HDAC2, HDAC3, HDAC9, HDDC2, HDGF, HDGFL3, HDHD5, HDLBP, HEATR1, HEBP1, HECA, HECTD3, HEG1, HELZ, HERC2, HERPUD1, HES1, HEXA, HGSNAT, HK1, HLA-DPB1, HLA-DQB1, HLTF, HMBOX1, HMGB2, HMGB3, HMGCL, HMGCR, HMGN4, HMOX1, HNRNPA0, HNRNPC, HNRNPDL, HOMER1, HPRT1, HPS5, HRH1, HS1BP3, HS2ST1, HSD17B11, HSDL2, HSPA2, HSPA9, HSPB8, HSPBAP1, HSPH1, HTATSF1, HYOU1, IBTK, ICE1, ICE2, ICMT, ID1, ID2, ID4, IDH1, IDH3A, IER2, IER3, IER5, IFI44L, IFIT5, IFNGR2, IFRD1, IFT57, IFT81, IFT88, IGF2BP2, IGF2R, IGFBP3, IGFBP4, IGFBP5, IGSF3, IL10RB, IL13RA1, ILF3, IMMT, IMP3, IMPA1, ING3, INHBB, INPP5A, INPP5F, INSIG1, INSIG2, INSM1, IPO9, IQGAP1, IRAK1, IRF9, IRS2, ISCA1, ISCU, ISOC1, ITFG1, ITGA5, ITGA6, ITGB1BP1, ITM2A, ITM2C, ITPKB, ITPRID2, IVNS1ABP, JADE1, JAG1, JAK1, JAM3, JMJD1C, JOSD1, JPT1, JTB, JUN, JUNB, JUND, KANSL2, KBTBD11, KBTBD2, KCMF1, KCNJ16, KCNJ2, KCNMB4, KCTD12, KCTD3, KCTD5, KDELR1, KDELR2, KEAP1, KHDC4, KHDRBS3, KHSRP, KIAA0232, KIDINS220, KIF13B, KIF1A, KIF1B, KIF2A, KIF3B, KIF5B, KIF5C, KIFBP, KLC1, KLF10, KLF2, KLF6, KLHDC3, KLHL2, KLHL21, KLHL23, KLHL9, KMT5B, KPNA1, KPNA2, KPNA3, KPNB1, KRAS, KRCC1, KRR1, KRT10, KYAT3, LAGE3, LAMC1, LAMP1, LAMP2, LANCL1, LANCL2, LAPTM5, LARP1, LARS1, LASP1, LBR, LDOC1, LEMD3, LEPROT, LEPROTL1, LETMD1, LHFPL2, LHFPL6, LIMA1, LIMCH1, LIMS1, LITAF, LMAN2L, LMO2, LMO3, LMO4, LPL, LPXN, LRIG1, LRP1, LRP10, LRP4, LRPAP1, LRPPRC, LRRC17, LRRC40, LRRC41, LRRC47, LRRC59, LRRC8D, LRRFIP1, LRRN3, LRRTM2, LSAMP, LSG1, LSM1, LSM12, LSM14A, LSM5, LTBP1, LUC7L, LUC7L2, LYN, LYPLA1, LYRM1, LYRM2, LYRM4, LYZ, LZTFL1, M6PR, MACF1, MACIR, MACROH2A1, MAD2L1, MAEA, MAFB, MAFF, MAGEF1, MAGI2, MAML1, MAN1C1, MAN2A1, MAN2B2, MANSC1, MAP1LC3B, MAP2, MAP2K1, MAP3K15, MAP3K4, MAP4, MAP4K3, MAP4K4, MAP7D1, MAPK1, MAPK10, MAPK6, MAPRE1, MAPT, MARCHF2, MARCHF3, MARCHF6, MARCHF7, MARCKS, MARF1, MARK3, MARK4, MAT2A, MAT2B, MATN2, MBD1, MBD3, MBD4, MBNL1, MBP, MCAM, MCFD2, MCL1, MCM3, MCM6, MCTS1, MCUR1, ME2, MEA1, MED1, MED13, MED17, MED21, MED23, MED27, MED28, MED4, MEGF9, MEIS1, MEIS2, MEMO1, MEN1, MEPCE, METAP1, METAP2, MEX3C, MFHAS1, MFN2, MFSD1, MFSD12, MGAT1, MGLL, MGP, MGRN1, MID1, MID1IP1, MIEF1, MINPP1, MIS12, MKNK1, MKNK2, MKRN1, MKRN2, MLC1, MMD, MMP2, MMUT, MNT, MOAP1, MOB4, MOCS2, MORC3, MOSPD1, MOXD1, MPC1, MPC2, MPDU1, MPDZ, MPHOSPH6, MPP1, MRC2, MREG, MRFAP1L1, MRM2, MRPL11, MRPL15, MRPL17, MRPL19, MRPL22, MRPL24, MRPL28, MRPL34, MRPL35, MRPL42, MRPL49, MRPL57, MRPL9, MRPS10, MRPS11, MRPS14, MRPS16, MRPS18A, MRPS18B, MRPS2, MRPS27, MRPS35, MRPS7, MRTFB, MRTO4, MS4A4A, MS4A6A, MSMO1, MSN, MSRA, MSRB1, MSRB2, MSX1, MTCH2, MTCP1, MTDH, MTERF1, MTHFD2, MTMR1, MTMR2, MTMR4, MTMR6, MTMR9, MTREX, MTUS1, MX1, MXI1, MXRA5, MXRA8, MYC, MYCBP2, MYD88, MYDGF, MYH10, MYLK, MYO10, MYO1B, MYO6, NAP1L1, NAP1L3, NAP1L4, NAPA, NASP, NAT10, NAV2, NBN, NBR1, NCALD, NCAN, NCBP2, NCK2, NCOA1, NCOA6, NCOR1, NDE1, NDEL1, NDN, NDP, NDRG1, NDRG2, NDRG3, NDRG4, NDUFA10, NDUFA5, NDUFA9, NDUFC2, NECAP1, NECAP2, NEDD8, NEDD9, NEK4, NELL2, NETO2, NEU1, NFASC, NFE2L1, NFIB, NFIC, NFIL3, NGDN, NGLY1, NIBAN1, NID1, NINJ1, NIPSNAP1, NIPSNAP2, NISCH, NIT2, NKAPD1, NKRF, NKTR, NKX2-2, NLGN1, NLGN4X, NME3, NME4, NME7, NOC3L, NOL8, NONO, NOTCH1, NOTCH2, NOVA1, NPC1, NPEPPS, NPLOC4, NPTN, NPTX2, NR2E1, NR2F2, NR3C1, NRAS, NRCAM, NREP, NRIP1, NRN1, NSF, NSFL1C, NSMAF, NSUN5, NT5C2, NT5E, NTRK2, NUAK1, NUCB1, NUDT11, NUDT3, NUDT4, NUP133, NUP153, NUP42, NUP43, NUP54, NUPR1, NUSAP1, NXN, NXT2, OAZ2, ODR4, OGA, OGDH, OGFOD1, OLFML3, OMG, OPA1, OPTN, ORMDL2, OS9, OSBP, OSBPL11, OSBPL1A, OSBPL8, OSBPL9, OSER1, OSTM1, OTUB1, OXCT1, OXR1, OXSR1, P4HA1, P4HB, PA2G4, PABPN1, PACSIN2, PADI2, PAF1, PAFAH1B1, PAICS, PAIP1, PAK2, PALLD, PANK2, PAPOLA, PAQR3, PAQR4, PARN, PARP1, PARVA, PAX6, PBK, PBRM1, PBX3, PCDH17, PCDH9, PCLAF, PCM1, PCMT1, PCNP, PCYOX1, PCYOX1L, PDCD10, PDCD6, PDCD6IP, PDE4B, PDE6D, PDE8A, PDE8B, PDGFA, PDGFC, PDGFRA, PDHA1, PDHB, PDHX, PDIA6, PDPN, PDXDC1, PDXK, PDZD2, PEF1, PEG10, PELI1, PELO, PEMT, PEPD, PER1, PEX11B, PEX12, PEX19, PEX3, PFDN1, PFKFB3, PFKM, PFKP, PGD, PGK1, PGRMC1, PGRMC2, PHB1, PHC1, PHC2, PHF1, PHF11, PHF2, PHF20, PHF21A, PHIP, PHKB, PHLDA1, PID1, PIGK, PIK3R1, PIMREG, PIN4, PINK1, PIP5K1C, PIPOX, PITPNA, PITPNB, PITPNC1, PJA1, PJA2, PKD2, PKIA, PKN2, PLAT, PLEKHA5, PLEKHB1, PLEKHB2, PLEKHF2, PLLP, PLOD1, PLOD2, PLP1, PLPBP, PLPP1, PLPP3, PLPPR4, PLS3, PLSCR1, PLSCR3, PLSCR4, PMF1, PMM1, PMPCB, PNMA1, PNMA2, PNN, PNO1, PNPO, PNRC1, PNRC2, PODXL, POGK, POGZ, POLA1, POLD3, POLDIP2, POLE3, POLI, POLR2E, POLR2F, POLR2H, POLR2J, POLR2K, POLR3B, POLR3K, POMGNT1, POP4, POP5, POSTN, POT1, POU3F2, PPA2, PPCS, PPIC, PPID, PPIF, PPM1D, PPM1G, PPME1, PPP1CA, PPP1CB, PPP1R10, PPP1R11, PPP1R12A, PPP1R3C, PPP2CA, PPP2CB, PPP2R1A, PPP2R2A, PPP2R5C, PPP2R5E, PPP3CA, PPP3CB, PPP4R1, PPP6C, PRAF2, PRC1, PRDX3, PREB, PRELID3B, PREPL, PRKACB, PRKAG1, PRKAR1A, PRKAR2B, PRKD1, PRKDC, PRKRA, PRKRIP1, PRMT3, PRNP, PROM1, PROS1, PRPF19, PRPF4, PRPF40A, PRPS1, PRPS2, PRPSAP1, PRPSAP2, PRR13, PRRC1, PRSS23, PRUNE2, PSAT1, PSD3, PSEN1, PSIP1, PSMA5, PSMD10, PSMD13, PSMD3, PSMD5, PSMD7, PSMD8, PSMD9, PSME3, PSMF1, PSRC1, PTBP1, PTCD3, PTDSS1, PTK2, PTP4A1, PTPA, PTPN11, PTPN13, PTPN4, PTPRE, PTPRF, PTPRK, PTPRM, PTX3, PUM1, PUM2, PUS7, PXDC1, PXDN, PXMP2, PYGB, PYROXD1, QDPR, QKI, R3HDM2, R3HDM4, RAB11A, RAB14, RAB1A, RAB1B, RAB20, RAB21, RAB22A, RAB2A, RAB3GAP1, RAB3GAP2, RAB40B, RAB4A, RAB5A, RAB5B, RAB5C, RAB7A, RAB8A, RAB9A, RABGAP1, RABGEF1, RACGAP1, RAD1, RAD21, RAD23B, RAE1, RAF1, RAI14, RALA, RALB, RALBP1, RALGDS, RALY, RAMP1, RANBP2, RANBP6, RANBP9, RAP1A, RAP1GDS1, RAP2A, RAP2B, RAP2C, RASA1, RASSF2, RB1CC1, RBBP4, RBBP6, RBBP8, RBL2, RBM12, RBM15B, RBM22, RBM23, RBM25, RBM26, RBM3, RBM34, RBM5, RBM7, RBM8A, RBMS1, RBX1, RCAN1, RCAN2, RCBTB1, RCBTB2, RCHY1, RCN1, RCN2, RDH11, RDX, REEP1, REEP5, REPIN1, RER1, RETREG2, RETREG3, RETSAT, REV1, REV3L, RFC2, RFK, RFTN1, RFX5, RGL1, RGL2, RGPD5, RGS1, RGS19, RGS2, RGS5, RHEB, RHOBTB3, RHOC, RHOG, RHOQ, RHOT1, RIC8A, RIDA, RIN2, RIOK3, RIOX2, RIT1, RLF, RLIG1, RMDN1, RMI1, RNASEH1, RND3, RNF10, RNF103, RNF11, RNF111, RNF13, RNF138, RNF139, RNF14, RNF24, RNF34, RNF38, RNF4, RNF40, RNF44, RNF7, RNH1, RNPS1, RO60, ROBO1, ROCK1, RPA1, RPA2, RPL28, RPN1, RPP30, RPS27L, RPS6KA2, RPS6KC1, RRAGA, RRAGD, RRM2, RRS1, RSAD1, RSBN1, RSL1D1, RSRC1, RSRC2, RSRP1, RSU1, RTCA, RTCB, RTF2, RTN1, RUBCN, RUFY1, RUFY3, RUSC1, RWDD2B, RYBP, S100PBP, SACM1L, SACS, SAE1, SALL1, SALL2, SAP130, SAP18, SAP30BP, SAR1A, SAR1B, SART1, SART3, SASH1, SATB1, SATB2, SCAMP1, SCARB2, SCCPDH, SCD, SCG3, SCG5, SCIN, SCN3A, SCNM1, SCP2, SCRN1, SDC2, SDC3, SDC4, SDF2, SDHAF3, SDHC, SDHD, SEC14L1, SEC16A, SEC22B, SEC23A, SEC23B, SEC24A, SEC24B, SEC24C, SEC61A1, SEC63, SEH1L, SELENOT, SEMA5A, SEPHS1, SEPHS2, SEPTIN10, SEPTIN11, SEPTIN8, SEPTIN9, SERBP1, SERINC3, SERP1, SERPINA1, SERPINE1, SERPINH1, SERTAD2, SESN1, SETD1B, SETD3, SETD5, SETX, SF1, SF3A1, SF3A3, SF3B1, SFPQ, SFXN1, SGCB, SGSM2, SGTA, SH2B3, SH3BGR, SH3BGRL, SH3BP4, SH3BP5, SH3GL1, SH3GLB1, SH3YL1, SHC1, SHMT2, SHOC2, SHQ1, SHROOM2, SHTN1, SIAH1, SIDT2, SINHCAF, SIRT2, SLA, SLBP, SLC11A2, SLC12A7, SLC16A1, SLC1A2, SLC1A4, SLC20A1, SLC22A17, SLC24A3, SLC25A12, SLC25A13, SLC25A32, SLC25A36, SLC25A38, SLC25A4, SLC25A44, SLC25A46, SLC26A2, SLC2A1, SLC2A10, SLC30A9, SLC31A1, SLC31A2, SLC35A5, SLC35D2, SLC35E3, SLC38A1, SLC39A1, SLC39A14, SLC39A6, SLC41A3, SLC4A4, SLC6A1, SLC7A5, SLC9A6, SLTM, SMAD1, SMAD2, SMAD4, SMARCA4, SMARCA5, SMARCC2, SMARCE1, SMC4, SMC5, SMC6, SMIM7, SMNDC1, SMPD4, SMS, SMURF2, SMYD2, SNAP25, SNAP29, SNCAIP, SNN, SNRK, SNRPB2, SNRPD1, SNRPD3, SNRPE, SNU13, SNW1, SNX10, SNX11, SNX19, SNX2, SNX27, SNX4, SNX5, SNX6, SNX7, SOBP, SOCS2, SOD2, SON, SORD, SORL1, SOX11, SOX2, SOX4, SOX9, SP3, SPAG9, SPART, SPECC1L, SPEN, SPG11, SPG21, SPG7, SPIN1, SPOCK1, SPOP, SPRY1, SPRY2, SPRY4, SPTLC1, SPTSSA, SQSTM1, SRP19, SRP72, SRPK2, SRPRA, SRPRB, SRPX, SRR, SS18L1, SS18L2, SSBP2, SSPN, SSR1, SSR3, SSRP1, ST13, STAG1, STAG2, STAM, STAMBP, STAT1, STAT3, STAU1, STEAP3, STK17A, STK24, STK25, STK38L, STK39, STMN1, STOM, STON1, STX12, STX18, STX4, STXBP1, STXBP3, SUCLG2, SUCO, SUMO1, SUMO3, SUMO4, SUPT16H, SUPT4H1, SUPT7L, SUSD6, SUZ12, SV2A, SWAP70, SYF2, SYNCRIP, SYNE2, SYNGR2, SYNJ2BP, SYPL1, SYT11, TAF11, TAF15, TAF2, TAF7, TAGLN, TAGLN2, TANK, TAOK3, TAP1, TAPBP, TARDBP, TASOR, TASOR2, TATDN2, TAX1BP1, TBC1D15, TBC1D9B, TBCC, TBK1, TBL2, TBPL1, TCAF1, TCERG1, TCF4, TCFL5, TCIM, TCTA, TCTN3, TDG, TENM4, TENT5A, TERF1, TERF2, TEX2, TEX261, TFB2M, TFE3, TFG, TFRC, TGFB1I1, TGFBI, TGIF1, TGOLN2, THAP11, THAP12, THBS2, THOC2, THTPA, THUMPD1, THY1, TIA1, TIGAR, TIMCC, TIMM10, TIMM13, TIMM17A, TIMM23, TIMP2, TIMP3, TIPARP, TIPRL, TJP1, TJP2, TLCD3A, TM4SF1, TM9SF3, TMBIM1, TMBIM4, TMCO1, TMED2, TMED3, TMED5, TMED7, TMED9, TMEM100, TMEM106B, TMEM109, TMEM123, TMEM127, TMEM131, TMEM135, TMEM14A, TMEM165, TMEM168, TMEM176A, TMEM184B, TMEM230, TMEM248, TMEM255A, TMEM33, TMEM41B, TMEM43, TMEM47, TMEM50A, TMEM50B, TMEM70, TMEM87A, TMEM97, TMEM9B, TMOD1, TMT1A, TNFAIP6, TNFRSF1A, TNFRSF21, TNIK, TNIP1, TNIP2, TNKS2, TNPO1, TNPO3, TNS3, TOB1, TOB2, TOMM20, TOMM70, TOP1, TOP2A, TOPBP1, TOPORS, TOR1A, TOR1AIP1, TOR1B, TP53BP2, TPCN1, TPD52, TPD52L2, TPGS2, TPM4, TPP1, TPP2, TPR, TPST1, TPST2, TPX2, TRAK2, TRAM1, TRAPPC4, TRIAP1, TRIB1, TRIB2, TRIM13, TRIM2, TRIM22, TRIM24, TRIM27, TRIM33, TRIM37, TRIM44, TRIM8, TRIM9, TRIOBP, TRPS1, TSC1, TSC22D3, TSEN34, TSFM, TSLIG3A, TSN, TSNAX, TSPAN12, TSPAN13, TSPAN14, TSPAN31, TSPAN6, TSPAN7, TSPYL1, TSPYL4, TSR2, TTC13, TTC19, TTC3, TTC4, TUBB2B, TUBB6, TUFM, TULP3, TUT7, TWF1, TXLNA, TXN2, TXNDC15, TXNDC5, TXNIP, TXNL4A, TXNRD1, UAP1, UBAC1, UBAP1, UBAP2, UBE2A, UBE2B, UBE2D2, UBE2D3, UBE2E3, UBE2G1, UBE2H, UBE2L3, UBE2L6, UBE2N, UBE2Q1, UBE2V2, UBE2W, UBE2Z, UBE3A, UBE3C, UBE4A, UBL3, UBN1, UBP1, UBR4, UBR5, UFD1, UFL1, UFM1, UGDH, UNC119B, UNC13B, UNG, UPF3A, UPF3B, UQCC1, UQCRB, URI1, URM1, USF2, USO1, USP10, USP13, USP14, USP16, USP22, USP25, USP3, USP33, USP34, USP4, USP47, USP7, USP8, USP9X, UTP11, UTP14C, UXS1, VAMP3, VAPA, VAPB, VAT1, VCAM1, VCAN, VCP, VDAC1, VDAC3, VEGFA, VEZF1, VGLL4, VPS13C, VPS26A, VPS37B, VPS37C, VPS45, VPS4A, VPS4B, VPS52, VPS8, WAC, WARS1, WASF1, WASF3, WASHC4, WASHC5, WBP11, WBP1L, WBP2, WDR1, WDR19, WDR26, WDR3, WDR41, WDR45B, WDR47, WDR7, WDR73, WDR82, WEE1, WFS1, WIPF2, WIPI1, WIPI2, WNK1, WNT5A, WSB1, WSB2, WSCD1, WTAP, WWC3, XBP1, XKR8, XPC, XPO1, XPO6, XPOT, XRCC5, YARS1, YBX3, YEATS2, YES1, YIPF5, YIPF6, YKT6, YLPM1, YME1L1, YPEL5, YRDC, YTHDC1, YTHDF1, YTHDF2, YTHDF3, YWHAE, YWHAH, YY1, ZBTB11, ZBTB20, ZBTB35, ZBTB38, ZBTB5, ZC3H11A, ZC3H14, ZC3H7A, ZC3HAV1, ZCCHC10, ZCCHC8, ZDHHC14, ZDHHC6, ZDHHC7, ZEB1, ZFAND3, ZFAND5, ZFP36, ZFP36L1, ZFR, ZFYVE16, ZFYVE21, ZHX2, ZIC1, ZKSCAN1, ZMAT3, ZMIZ1, ZMPSTE24, ZMYM3, ZMYM4, ZMYND11, ZMYND8, ZNF106, ZNF12, ZNF140, ZNF146, ZNF148, ZNF189, ZNF195, ZNF207, ZNF22, ZNF226, ZNF26, ZNF263, ZNF266, ZNF274, ZNF292, ZNF302, ZNF331, ZNF395, ZNF410, ZNF43, ZNF532, ZNF544, ZNF562, ZNF580, ZNF587, ZNF606, ZNF611, ZNF665, ZNF706, ZNF83, ZNF91, ZSCAN18, ZWINT, ZZZ3
